Paper: PMC13577924
Source: Rummagene, which extracts columns of genes from supplementary tables. Genes are given as human symbols even where the study used another organism, and not in the table's order.

Column: 41591_2026_4528_MOESM1_ESM.pdf-5-Unnamed_3
Genes (7): CAPN3 JCAD MYH1 NGRN TXLNB ACTN2 EDA2R

Column: 41591_2026_4528_MOESM1_ESM.pdf-5-Unnamed_11
Genes (8): EZR MYL1 KLHL41 AFAP1L1 CMYA5 WASF3 STX4 OTUD4

Column: 41591_2026_4528_MOESM1_ESM.pdf-6-CMYA5
Genes (51): CSRP3 MAP3K5 KLHL41 RBFOX3 NEFL NGRN EZR MYL1 TXLNB HSPB6 TTN MYOM3 STRN EDA2R CALCOCO1 MYBPC1 DMD ACTN2 CALCA SYNM USP28 CALCB HS6ST2 TNNC1 EIF2AK3 MYL3 SMTN TRAK1 KIFC3 STX4 MYH1 IRAG2 DUSP29 MYBPC2 TAX1BP1 FYCO1 MYOM2 SERPINB8 NOS1 HPCAL4 PDZD2 DTNB MYH9 MPHOSPH9 PHOSPHO1 CORO6 JCAD CA3 MYL11 CAP2 NFAT5

Column: 41591_2026_4528_MOESM1_ESM.pdf-7-Unnamed_0
Genes (5): MYL11 DTNB JCAD TXLNB RBFOX3

Column: 41591_2026_4528_MOESM1_ESM.pdf-7-Unnamed_5
Genes (5): MYL3 USP28 KIFC3 SERPINB8 DUSP29

Column: 41591_2026_4528_MOESM3_ESM.xlsx-Suppl_Table_S1-Unnamed_1
Genes (137): WASF3 SIKE1 RBFOX3 PPFIA4 POSTN KISS1 NEB KLHL41 CD38 HS6ST2 ITGAV CSRP3 HPCAL4 IRAG2 SAV1 ADAM12 NEFL FABP2 CAP2 KLK4 MMP3 NOS1 ITGAM ITGB6 PBXIP1 MSTN EDA2R ART3 ALDH3A1 SPINK7 GOLGA4 EZR PRND CD276 MAP4K1 PPY EIF2AK3 HSPB6 IGFBP6 IFT172 MYOM2 MYOM3 TRAFD1 MYL1 ENPP5 CA14 MTSS1 CORO6 TNNC1 CAPN3 PPFIBP1 RGMA PPP6R2 PRKN KIFC3 KLK8 FGFBP1 MEGF10 ACTN2 MYOC CELSR2 MPHOSPH9 CLEC4G MYL3 PPFIA1 COMP MOCS3 MYBPC2 USP28 CA3 OTUD4 ANKRD2 PTGES2 ADAMTSL5 RAD51AP2 DUSP29 CCN3 TNNI3 MYL5 MSANTD3 ENDOU CALCOCO1 PDZD2 SORBS1 UNC45A PACSIN3 PHOSPHO1 TRAF2 THBS4 CMYA5 MYBPC1 IL32 EPHA1 MELTF IGFL3 TXLNB MYL11 SMTN MYH1 CALCB IQGAP2 OGN TRAK1 APOA4 CCK TAX1BP1 GFAP DCTN2 KLK15 FYCO1 JCAD TNFRSF12A ITGB2 RBP2 NDE1 COL6A3 FABP3 TTN SYNM KRI1 NGRN DMD STRN SDCCAG8 CRTAC1 ELAVL4 NFAT5 SERPINB8 MYBPH STX4 MAP3K5 AFAP1L1 DTNB MYH9 IDI2 WWP1 CALCA

Column: 41591_2026_4528_MOESM3_ESM.xlsx-Suppl_Table_S2-Supplementary_Table_S2_Pre-symptomatic_biomarkers_and_timing_of_earliest_change
Genes (94): COMP STX4 IRAG2 MYBPH MYH9 ADAM12 PPFIBP1 MYBPC2 TNNC1 MYOC RBFOX3 CORO6 CMYA5 OGN TTN MYL3 WASF3 MYOM3 SYNM PHOSPHO1 DTNB PTGES2 MYOM2 SMTN CALCB MSANTD3 MYL1 CCN3 CRTAC1 ANKRD2 KISS1 EDA2R MEGF10 FABP2 JCAD COL6A3 ART3 RGMA CA3 HS6ST2 EZR FABP3 NEB PRND ADAMTSL5 KLK4 KLK8 DUSP29 HPCAL4 CSRP3 STRN MYH1 TXLNB KIFC3 MAP3K5 EIF2AK3 POSTN ACTN2 IGFBP6 CD276 OTUD4 NEFL CAPN3 ITGB6 CALCOCO1 NOS1 THBS4 TNFRSF12A FYCO1 ELAVL4 CAP2 MMP3 CALCA MYBPC1 TRAFD1 PPY HSPB6 PDZD2 SDCCAG8 TRAK1 SERPINB8 MPHOSPH9 AFAP1L1 TAX1BP1 NGRN MTSS1 MYL11 ITGAV USP28 KLHL41 DMD NFAT5 IFT172 SORBS1
